Source: Rummagene, which extracts columns of genes from supplementary tables. Genes are given as human symbols even where the study used another organism, and not in the table's order.

Genes (19): ABRA BTG2 CCR4 DUSP1 EGR1 EGR2 EGR3 EGR4 F3 FOS FOSB GFRA2 ID4 NR4A1 NR4A2 NR4A3 STAR SYCP3 TRIB1
Column: v1.xml-Table_1-Symbol

Genes (7): ARHGAP18 CBX3 CYP11B2 SCARB1 SCGB1C1 SFRP1 WASL
Column: v1.xml-Table_2-Symbol

Paper: PMC3752678
